Source: Rummagene, which extracts columns of genes from supplementary tables. Genes are given as human symbols even where the study used another organism, and not in the table's order.

Genes (506): A2M AAMDC AARS1 ABHD5 ACAA2 ACACB ACADS ACADVL ACAT1 ACO2 ACSF2 ACSL1 ACTG1 ACTN1 ACTN4 ACTR2 ACTR3 ADH5 AFM AGT AHCY AHNAK AHSG AIFM1 AIFM2 AK1 AK2 AK3 AKAP12 AKR1B1 AKR1C1 ALAD ALDH1L1 ALDH2 ALDH4A1 ALDH6A1 ALDH7A1 ALDH9A1 ALDOC ALOX5AP AMBP ANK1 ANXA1 ANXA11 ANXA3 ANXA6 ANXA7 AOC3 AP1B1 APEH APMAP APOA1 APOA2 APOA4 APOB APOC1 APOC3 APOD APOE APOH APRT ARHGAP1 ARHGDIB ARPC1B ARPC2 ASAH1 ASPH ASPN ATP2A2 ATP5F1C ATP5F1D ATP5ME ATP5MG ATP5MK ATP5PD ATP5PO AZGP1 B2M BASP1 BCAP31 BGN BKGD BPGM C1QC C1S C4A C4BPA C5 C7 C9 CALD1 CALU CAMP CAND1 CANX CAP1 CAPN1 CAPN2 CAPNS1 CAPZA1 CAPZA2 CAPZB CAST CAT CAV1 CAVIN1 CAVIN2 CAVIN3 CBR1 CCT3 CCT4 CCT6A CCT7 CCT8 CD151 CD163 CD36 CD47 CD59 CD5L CDC37 CDH13 CES1 CFB CFHR1 CFI CFL2 CHCHD3 CLIC1 CLIC4 CLTA CLTB CLTC CLU CMBL CNDP2 CNOT12 CNPY2 COL15A1 COL18A1 COL1A1 COL1A2 COL4A2 COL6A1 COL6A2 COL6A3 COPA CORO1A CORO1C COTL1 COX4I1 COX5B COX7A2 CP CPM CPPED1 CRELD1 CRK CRYZ CS CTSG CTSZ CYB5A CYB5R3 CYBB CYBRD1 CYCS DAB2 DBNL DCN DCXR DDOST DECR1 DLAT DLD DLST DPYSL2 DPYSL3 DYNC1H1 ECH1 ECHDC1 ECHS1 EEA1 EEF1B2 EEF1G EEF2 EHD1 EHD2 EIF4A1 EIF4B ENO1 EPB41 EPB41L2 EPB42 EPHX1 ERLIN2 ESD ETFA ETFB F11R F13A1 F2 FABP4 FABP5 FAH FASN FBLN1 FBN1 FERMT3 FGA FH FHL1 FLNA FSCN1 G6PD GATD3 GBE1 GDI1 GDI2 GFUS GLOD4 GNAI1 GNB1 GNG12 GNG2 GOT2 GPD1 GPI GPX1 GPX4 GRHPR GSTM2 GSTM3 H1-0 H1-2 H1-5 HADH HADHA HADHB HBB HBD HEBP1 HEBP2 HEXB HNMT HP HPX HRG HSD17B10 HSD17B12 HSD17B4 HSDL2 HSP90AB1 HSPA12A HSPD1 HSPG2 IDH2 IDH3A IGK IGL IMMT ISOC1 ITGA1 ITGB1 ITIH1 ITIH2 ITIH3 IVD KCTD12 KHSRP KLKB1 KNG1 KPNB1 LAMA4 LAMB1 LAMB2 LAMC1 LAMP1 LASP1 LDHB LGALS1 LGALS3BP LIMS1 LIPE LMNA LMNB1 LMNB2 LPP LRP1 LTA4H LUM LYZ MAOA MAOB MAP4 MARCKS MCAM MDH2 ME1 MGLL MGST1 MGST3 MLEC MMP9 MPO MTHFD1 MVP MXRA7 MYH11 MYH9 MYL6 MYO1C NAPA NDUFB10 NDUFS1 NID1 NME1 NNT NPM1 NSFL1C NUCB1 NUCLEOLIN OGN P4HB PA2G4 PAFAH1B1 PARVA PC PCBP1 PCYOX1 PDCD5 PDHX PDIA6 PEPD PFDN2 PFKL PFN1 PGD PGLS PGM1 PGM2 PGRMC1 PGRMC2 PHB2 PLEC PLG PLIN1 PLIN4 PLS3 PPP2CB PPP2R1A PRDX1 PRDX3 PRKAR2A PRKAR2B PRKCSH PRXL2A PSAP PSMA3 PSMA4 PSMA5 PSMA6 PSMB1 PSMB2 PSMB4 PSMB5 PSMB6 PSMC2 PSMD11 PSMD13 PSMD3 PSME1 PTBP1 PTMS PYGB PYGL QDPR RAB10 RAB14 RAB1A RAB35 RAB5B RAB5C RAB7A RACK1 RAD23B RALA RAN RBP4 REEP5 RETSAT RIDA RNH1 RNPEP RPL13 RPL18 RPL18A RPL28 RPL7A RPLP2 RPN1 RPS12 RPS13 RPS16 RPS18 RPS19 RPS28 RPS3 RPS3A RPS6 RPS8 RPS9 RRAS RRBP1 RSU1 RTN3 RTRAF S100A13 S100A4 S100A6 S100A8 S100A9 SAMHD1 SCARB2 SCRN1 SCRN2 SDHA SDHB SEC22B SEC61B SERPINA1 SERPINA3 SERPINA6 SERPINB6 SERPINC1 SERPIND1 SERPINF1 SERPINF2 SERPING1 SERPINH1 SFPQ SH3D19 SH3GLB1 SKP1 SLC25A1 SLC25A11 SLC25A3 SLC4A1 SNCG SNX1 SNX2 SOD2 SOD3 SPR SPTA1 SPTAN1 SPTB SPTBN1 SRI SSB STOM STX12 STX7 SUCLG2 TAGLN TAGLN2 TALDO1 TBCB TCP1 TECR TF TLN1 TLN2 TMEM109 TMT1A TNS1 TPM1 TSN TST TUFM TXN TXNDC17 UBE2L3 UGDH UGP2 UQCRB UQCRC1 UQCRC2 USP14 USP5 VASP VAT1 VDAC1 VDAC2 VDAC3 VKORC1L1 VPS26A VTN VWF WARS1 XRCC6 YWHAG YWHAH YWHAQ YWHAZ ZYX
Column: JCMM-24-511-s005.xlsx-Supplementary_Table_3_all_prot-Gene_names
Caption: searching and got a core set of 771 quantified proteins (FDR < 0.01) (Table **S3**)  Click here for additional data file

Genes (713): A1BG A2M AAMDC AARS1 ABHD14B ABHD5 ACAA2 ACACB ACADM ACADS ACADVL ACAT1 ACO1 ACO2 ACOT1 ACSF2 ACSL1 ACTA2 ACTG1 ACTN1 ACTN4 ACTR2 ACTR3 ADD1 ADH1B ADH5 AFM AGT AHCY AHNAK AHSG AHSP AIFM1 AIFM2 AK1 AK2 AK3 AKAP12 AKR1A1 AKR1B1 AKR1C1 AKR7A2 ALAD ALDH1A1 ALDH1L1 ALDH3A2 ALDH4A1 ALDH6A1 ALDH7A1 ALDH9A1 ALDOA ALDOC ALOX5AP AMBP ANK1 ANXA1 ANXA11 ANXA2 ANXA3 ANXA4 ANXA5 ANXA7 AOC3 AP1B1 AP2A2 APCS APEH APMAP APOA1 APOA2 APOA4 APOB APOC1 APOC2 APOC3 APOD APOE APOH APRT ARF1 ARHGAP1 ARHGDIA ARHGDIB ARPC1B ARPC2 ARPC4-TTLL3 ASAH1 ASPH ASPN ASS1 ATIC ATP2A2 ATP2B4 ATP5F1A ATP5F1B ATP5F1C ATP5F1D ATP5ME ATP5MG ATP5MK ATP5PB ATP5PD ATP5PO AZGP1 B2M BASP1 BCAP31 BGN BKGD BLVRB BPGM BSG C1QC C1S C3 C4A C4BPA C5 C7 C9 CA1 CA2 CA3 CALB2 CALD1 CALM3 CALR CALU CAMP CAND1 CANX CAP1 CAPG CAPN1 CAPN2 CAPNS1 CAPZA1 CAPZA2 CAPZB CAST CAT CAV1 CAVIN1 CAVIN2 CAVIN3 CBR1 CCT2 CCT3 CCT4 CCT5 CCT6A CCT7 CCT8 CD151 CD163 CD34 CD36 CD47 CD59 CD5L CDC37 CDC42 CDH13 CES1 CFB CFHR1 CFI CFL1 CFL2 CHCHD3 CKB CLIC1 CLIC4 CLTA CLTB CLTC CLU CMBL CNDP2 CNOT12 CNPY2 COL15A1 COL18A1 COL1A2 COL4A1 COL4A2 COL6A1 COL6A2 COL6A3 COPA CORO1A CORO1C COTL1 COX4I1 COX5B COX7A2 CP CPM CPPED1 CRELD1 CRK CRYAB CRYZ CS CSRP1 CTSD CTSG CTSZ CYB5A CYB5R3 CYBB CYBRD1 CYCS DAB2 DBNL DCN DCTN2 DCXR DDAH2 DDOST DDT DECR1 DHRS7 DLAT DLD DLST DPYSL2 DPYSL3 DSTN DYNC1H1 ECH1 ECHDC1 ECHS1 ECI1 EEA1 EEF1A1 EEF1B2 EEF1G EEF2 EHD1 EHD2 EIF4A1 EIF4B ELANE ENO1 EPB41 EPB41L2 EPB42 EPHX1 ERAP1 ERLIN2 ERP29 ESD ESYT1 ETFA ETFB EZR F11R F13A1 F2 FABP4 FABP5 FAH FASN FBN1 FERMT2 FERMT3 FGA FGB FH FHL1 FLNA FLNB FLOT2 FN1 FSCN1 G6PD GAPDH GATD3 GBE1 GC GDI1 GDI2 GFUS GGCT GLIPR2 GLOD4 GLUD1 GLUL GNAI1 GNAI2 GNAS GNB1 GNB2 GNG12 GNG2 GNPDA1 GOT2 GPD1 GPI GPX4 GRHPR GSS GSTK1 GSTM2 GSTM3 GSTO1 GSTP1 H1-0 H1-2 H1-5 H2AC12 H2BC18 H3-3B H4C8 HADH HADHA HADHB HBG1 HEBP1 HEBP2 HEXB HINT1 HMGN1 HMGN2 HNMT HNRNPA1 HNRNPA2B1 HNRNPA3 HNRNPC HNRNPD HNRNPH1 HNRNPK HNRNPM HNRNPU HP HPX HRG HSD17B10 HSD17B12 HSD17B4 HSDL2 HSP90AA1 HSP90AB1 HSPA12A HSPA1A HSPA5 HSPA8 HSPA9 HSPB1 HSPB6 HSPD1 HSPG2 IDH1 IDH2 IDH3A IGK ILK IMMT IQGAP1 ISOC1 ITGA1 ITGA7 ITGB1 ITIH1 ITIH2 ITIH3 ITIH4 IVD JCHAIN KCTD12 KHSRP KIF5C KLKB1 KNG1 KPNB1 LAMA4 LAMB1 LAMB2 LAMC1 LAMP1 LAP3 LASP1 LCN2 LCP1 LDHA LDHB LGALS1 LGALS3 LGALS3BP LIMS1 LIPE LMNA LMNB1 LMNB2 LPP LRG1 LRP1 LTA4H LTF LUM LYZ MAOA MAOB MAP4 MARCKS MCAM MDH1 MDH2 ME1 MGLL MGST1 MGST3 MLEC MMP9 MPO MRC1 MSN MT1X MTHFD1 MVP MXRA7 MYH11 MYH9 MYL12A MYL6 MYO1C NACA NAPA NDUFB10 NDUFS1 NID1 NID2 NIT2 NME1 NME1-NME2 NNT NPEPPS NPM1 NSFL1C NUCB1 NUCLEOLIN OGDH OGN ORM1 OXCT1 P4HB PA2G4 PAFAH1B1 PARK7 PARVA PC PCBP1 PCBP2 PCYOX1 PDCD5 PDCD6IP PDHA1 PDHX PDIA3 PDIA4 PDIA6 PDLIM1 PDXK PEBP1 PEDS1-UBE2V1 PEPD PFDN2 PFKL PFN1 PGAM1 PGD PGK1 PGLS PGM1 PGM2 PGRMC1 PGRMC2 PHB1 PHB2 PHGDH PKM PLEC PLG PLIN1 PLIN4 PLS3 PNP POR PPA1 PPIA PPIB PPP2CB PPP2R1A PRDX1 PRDX2 PRDX3 PRDX5 PRDX6 PRELP PRKACA PRKAR2A PRKAR2B PRKCSH PRXL2A PSAP PSMA1 PSMA3 PSMA4 PSMA5 PSMA6 PSMA7 PSMB1 PSMB2 PSMB4 PSMB5 PSMB6 PSMC2 PSMD11 PSMD13 PSMD2 PSMD3 PSME1 PTBP1 PTGR1 PTMA PTMS PYGB PYGL QDPR RAB10 RAB11B RAB14 RAB1A RAB2A RAB35 RAB5B RAB5C RAB6A RAB7A RAC1 RACK1 RAD23B RALA RAN RAP1B RBP4 RCN1 REEP5 RELL1 RETSAT RHOA RIDA RNH1 RNPEP RPL13 RPL18 RPL18A RPL24 RPL28 RPL7 RPL7A RPLP0 RPLP2 RPN1 RPS12 RPS13 RPS16 RPS18 RPS19 RPS28 RPS3 RPS3A RPS4X RPS6 RPS8 RPS9 RPSA RRAS RRBP1 RSU1 RTN3 RTN4 RTRAF S100A11 S100A13 S100A4 S100A6 S100A8 S100A9 SAA2-SAA4 SAMHD1 SAR1A SCARB2 SCRN1 SCRN2 SDHA SDHB SEC22B SEC31A SEC61A1 SEC61B SELENBP1 SERPINA1 SERPINA3 SERPINA6 SERPINB1 SERPINB6 SERPINC1 SERPIND1 SERPINF1 SERPINF2 SERPING1 SERPINH1 SFPQ SH3BGRL SH3BGRL3 SH3D19 SH3GLB1 SKP1 SLC25A1 SLC25A11 SLC25A3 SLC25A6 SLC4A1 SNCA SNCG SNX1 SNX2 SOD2 SOD3 SORBS1 SPR SPTA1 SPTB SPTBN1 SRI SRSF3 SSB ST13 STIP1 STOM STX12 STX7 SUCLA2 SUCLG2 SULT1A4 SYNCRIP TAGLN TAGLN2 TALDO1 TARDBP TBCB TCP1 TECR TF TKT TLN1 TLN2 TMEM109 TMT1A TNS1 TPD52L2 TPI1 TPM3 TPM4 TSN TST TTR TUBA1B TUBB TUBB2A TUBB4B TUFM TXN TXNDC17 TXNDC5 TYMP UBA1 UBA52 UBE2L3 UBE2N UCHL1 UGDH UGP2 UQCRB UQCRC1 UQCRC2 UQCRFS1 USO1 USP14 USP5 VAMP3 VASP VAT1 VCL VDAC1 VDAC2 VDAC3 VKORC1L1 VPS26A VPS35 VTN VWF WARS1 WDR1 XRCC6 YWHAB YWHAG YWHAH YWHAQ YWHAZ ZYX
Column: JCMM-24-511-s005.xlsx-Supplementary_Table_3_all_prot-Symbol
Caption: searching and got a core set of 771 quantified proteins (FDR < 0.01) (Table **S3**)  Click here for additional data file

Genes (585): A2M AAMDC AARS1 ABHD5 ACAA2 ACACB ACADS ACADVL ACAT1 ACSF2 ACSL1 ACTG1 ACTN1 ACTN4 ACTR2 ACTR3 ADD1 ADH5 ADIRF AFM AGT AHCY AHNAK AHSG AIFM1 AIFM2 AK1 AK2 AK3 AKAP12 AKR1B1 AKR1C1 ALAD ALDH1L1 ALDH2 ALDH3A2 ALDH4A1 ALDH6A1 ALDH7A1 ALDH9A1 ALDOC ALOX5AP AMBP ANK1 ANXA1 ANXA11 ANXA3 ANXA4 ANXA6 ANXA7 AOC3 AP1B1 APEH APMAP APOA1 APOA2 APOA4 APOB APOC1 APOC3 APOD APOE APOH APRT ARHGAP1 ARHGDIA ARHGDIB ARPC1B ARPC2 ARPC4 ASAH1 ASPH ASPN ATIC ATP2A2 ATP5F1C ATP5F1D ATP5ME ATP5MG ATP5MK ATP5PB ATP5PD ATP5PO AZGP1 B2M BASP1 BCAP31 BGN BLVRB BPGM C1QC C1S C4BPA C5 C7 C9 CA1 CA3 CALD1 CALU CAMP CAND1 CANX CAP1 CAPN1 CAPN2 CAPNS1 CAPZA1 CAPZA2 CAPZB CAST CAT CAV1 CAVIN1 CAVIN2 CAVIN3 CBR1 CCT3 CCT4 CCT5 CCT6A CCT7 CCT8 CD151 CD163 CD34 CD36 CD47 CD59 CD5L CDC37 CDC42 CDH13 CES1 CFB CFH CFHR1 CFI CFL2 CHCHD3 CLIC1 CLIC4 CLTA CLTB CLTC CLU CMBL CNDP2 CNOT12 CNPY2 COL15A1 COL18A1 COL1A1 COL1A2 COL4A2 COL6A1 COL6A2 COL6A3 COPA CORO1A CORO1C COTL1 COX4I1 COX5B COX7A2 CP CPM CPPED1 CRELD1 CRK CRYZ CS CSRP1 CTSG CTSZ CYB5A CYB5R3 CYBB CYBRD1 CYCS DAB2 DBNL DCN DCTN2 DCXR DDOST DECR1 DHRS7 DLAT DLD DLST DPYSL2 DPYSL3 DYNC1H1 ECH1 ECHDC1 ECHS1 ECI1 EEA1 EEF1B2 EEF1G EEF2 EHD1 EHD2 EIF4A1 EIF4B ELANE ENO1 EPB41 EPB41L2 EPB42 EPHX1 ERLIN2 ESD ETFA ETFB F11R F13A1 F2 FABP4 FABP5 FAH FASN FBLN1 FBN1 FERMT2 FERMT3 FGA FGG FH FHL1 FLNA FLNB FLOT2 FSCN1 G6PD GAPDH GBE1 GC GDI1 GDI2 GFUS GLOD4 GLUL GNAI1 GNAI2 GNB1 GNG12 GNG2 GOT2 GPD1 GPI GPX1 GPX4 GRHPR GSTM2 GSTM3 H1-0 H1-2 H1-5 HADH HADHA HADHB HBB HBD HBG1 HEBP1 HEBP2 HEXB HMGN1 HNMT HNRNPA2B1 HNRNPC HP HPX HRG HSD17B10 HSD17B12 HSD17B4 HSDL2 HSP90AB1 HSPA12A HSPA9 HSPB1 HSPB6 HSPD1 HSPG2 IDH2 IDH3A IGL ILK IMMT IQGAP1 ISOC1 ITGA1 ITGA7 ITGB1 ITIH1 ITIH2 ITIH3 ITIH4 IVD JCHAIN KCTD12 KHSRP KLKB1 KNG1 KPNB1 LAMA4 LAMB1 LAMB2 LAMC1 LAMP1 LASP1 LDHB LGALS1 LGALS3 LGALS3BP LIMS1 LIPE LMNA LMNB1 LMNB2 LPP LRP1 LTA4H LTF LUM LYZ MAOA MAOB MAP4 MARCKS MCAM MDH1 MDH2 ME1 MGLL MGST1 MGST3 MLEC MMP9 MPO MRC1 MSN MTHFD1 MVP MXRA7 MYH11 MYH9 MYL6 MYO1C NACA NAPA NDUFB10 NDUFS1 NID1 NID2 NME1 NNT NPM1 NSFL1C NUCB1 NUCLEOLIN OGN ORM1 OXCT1 P4HB PA2G4 PAFAH1B1 PARK7 PARVA PC PCBP1 PCYOX1 PDCD5 PDCD6IP PDHX PDIA6 PDLIM1 PEPD PFDN2 PFKL PFN1 PGD PGK1 PGLS PGM1 PGM2 PGRMC1 PGRMC2 PHB2 PHGDH PLEC PLG PLIN1 PLIN4 PLS3 POR PPIA PPIB PPP2CB PPP2R1A PRDX1 PRDX2 PRDX3 PRELP PRKACA PRKAR2A PRKAR2B PRKCSH PRXL2A PSAP PSMA3 PSMA4 PSMA5 PSMA6 PSMB1 PSMB2 PSMB4 PSMB5 PSMB6 PSMC2 PSMC6 PSMD11 PSMD13 PSMD3 PTBP1 PTGR1 PTMS PYGB PYGL QDPR RAB10 RAB14 RAB1A RAB2A RAB35 RAB5B RAB5C RAB7A RACK1 RAD23B RALA RAN RAP1B RBP4 REEP5 RETSAT RHOA RIDA RNH1 RNPEP RPL13 RPL18 RPL18A RPL24 RPL28 RPL7 RPL7A RPLP2 RPN1 RPS12 RPS13 RPS16 RPS18 RPS19 RPS28 RPS3 RPS3A RPS6 RPS8 RPS9 RPSA RRAS RRBP1 RSU1 RTN3 RTN4 S100A13 S100A4 S100A6 S100A8 S100A9 SAA4 SAMHD1 SCARB2 SCRN1 SCRN2 SDHA SDHB SEC22B SEC61B SERBP1 SERPINA1 SERPINA3 SERPINA6 SERPINB6 SERPINC1 SERPIND1 SERPINF1 SERPINF2 SERPING1 SERPINH1 SFPQ SH3BGRL SH3D19 SH3GLB1 SKP1 SLC25A1 SLC25A11 SLC25A3 SLC4A1 SNCG SNX1 SNX2 SOD2 SOD3 SORBS1 SPR SPTA1 SPTAN1 SPTB SPTBN1 SRI SRSF3 SSB STOM STX12 STX7 SUCLG2 TAGLN TAGLN2 TALDO1 TBCB TCP1 TECR TF TLN1 TLN2 TMEM109 TMEM43 TMT1A TNS1 TPI1 TPM1 TPM3 TSN TST TTR TUBB TUFM TXN TXNDC17 TXNDC5 TYMP UGDH UGP2 UQCRB UQCRC1 UQCRC2 USP14 USP5 VASP VAT1 VCP VDAC1 VDAC2 VDAC3 VKORC1L1 VPS26A VPS29 VPS35 VTN VWF WARS1 WDR1 XRCC6 YWHAB YWHAE YWHAG YWHAH YWHAQ YWHAZ ZYX
Column: JCMM-24-511-s005.xlsx-Supplementary_Table_3_all_prot-Alias
Caption: searching and got a core set of 771 quantified proteins (FDR < 0.01) (Table **S3**)  Click here for additional data file

Paper: PMC6933327
